Paper: PMC8119999
Source: Rummagene, which extracts columns of genes from supplementary tables. Genes are given as human symbols even where the study used another organism, and not in the table's order.

Column: Table_7.XLSX-Sheet1-chemokines_upregulated_in_TERTmut_cases
Caption: enrichment in glioma, chemokine levels were compared between TERTmut glioma and TERT wild-type glioma (**Supplementary Table 7**)  Click here for additional data file
Genes (186): HLA-A CD276 CD101 CDCA5 IL20RB HLA-DPB1 CD34 CCL27 IL24 CD7 IL12RB1 IL13RA2 CDC42SE1 CD151 CDH6 CDH2 IL16 CDKN3 CXCR4 CD5L CCRL2 POLR1G IL2RG CDC23 IL2RA IL18BP CD164 CDK3 CXCR3 CD70 CD163 CCR10 IL32 CD28 CCL2 CD33 CXCL3 IL10RA CDKL3 HLA-DMA CDC42BPG CCL24 CCR3 CD2 CD84 CCL8 PDCD1 CDCA4 CCR5 HLCS IL2RB CD300C CD1C CDK1 CCR1 IL36B CDC25A IL2 IL36G CCR2 CDC7 CCL15 IL4 CXCL16 CCL5 HLA-DMB IL22RA2 CXCR5 HLA-DQB2 IL17RC IL4I1 CD300LF CD248 CD99 CDK5RAP1 CDCP1 CD58 IL10 CDK5RAP3 CDC73 CDC20 CCL20 CD40LG IL22RA1 CCL26 CD96 IL21R HLA-DPA1 HLA-E IL17B CD80 IL27 HFE HLA-DOA CDT1 IL7 CXCL11 IL15 HLA-B IL17C IL4R CDC25B IL18 CDK2AP1 CDK4 CD1E CDK6 IL1R2 CD68 CCL25 CDC42EP5 CDCA2 IL1RAP CD209 CDH15 CDCA3 CD72 CCR4 CD93 CDKAL1 CD36 CD4 CD79A CD180 CDC6 HLA-C CXCL10 CD44 CDK15 CXCL13 IL36RN CD63 IL10RB CD300A CCL23 CD52 HLA-F CDC16 CD48 HLA-DQB1 CD300LB IL12A HLA-DRA CDCA7 HLA-DRB5 CDK2 CCR8 CD320 CDCA7L CD3D CD300E CD37 CXCL9 CCR7 CD53 HLA-DRB1 IFNLR1 CXCR6 CD74 CD14 CDC45 ACKR3 HLA-DOB IL23A CCL13 CD9 IL15RA IL11RA CD207 ISG20 HLA-DQA1 CDHR4 CD1A CDC34 CD86 CCL7 CDKN2C CD109 CD1D CXCR2 CDCA8 MMP9 CDK13 CDC25C HLX CD3E

Column: Table_7.XLSX-Sheet1-chemokines_upregulated_in_TERTwt_cases
Caption: enrichment in glioma, chemokine levels were compared between TERTmut glioma and TERT wild-type glioma (**Supplementary Table 7**)  Click here for additional data file
Genes (39): CD99L2 IL12RB2 CDH8 CDIPT CDHR1 HLF CD160 CDC26 CDH22 CCKBR CCL28 CDH9 CDH7 CDC42BPB CDKN2D CDH13 CD200 CDRT4 CDK17 CDH3 CCL3L3 CDKL2 IL1RAPL2 IFNL3 CCR9 CDH23 CDH12 CDKL1 CDC42BPA IL36R CDH18 CDC40 CDK5R1 CDKL5 CDS1 IL1RAPL1 CCK CDC123 CDC37L1

Column: Table_5.XLSX-IDHwt-the_whole_genes_upregulated_in_TERTwt_cases
Caption: and 1,682 genes showed increased expression in TERT wild-type ones (adjusted p < 0.01, **Supplementary Table 5**)  Click here for additional data file
Genes (1563): SSBP3 MYH10 KIAA0319L BICRAL PRRC2B LARP4B SPNS2 MYRIP NMT2 PAPOLB FBXW11 PPP4R4 MAPK8 PHF20 MICU3 TMEM170B PLPPR5 DACH2 JCAD COX15 CDH18 NCOA2 SHTN1 LDOC1 PRAP1 KLB HECA SEC24C ARFGAP2 RGPD5 CATSPERT MACF1 TMEM132D WDR17 TNRC6B SLITRK1 ZSCAN1 HPS6 JPH1 NDN EPS15 ECD PRKN OGDHL TMEM200A HIRA B4GALNT3 CCNG2 PNMA1 FAM161B MYO5A TRIM71 NIPA1 SBF1 FAM217B RHBDL1 PRDM10 DGKE LRRC8B JAG2 MCU KLHL1 SLC6A20 RNF208 C10orf95 SORCS3 GABRB3 BIRC6 SHF NKAPL WASF3 PTER STAM TRAF3 EVPL KHDRBS2 ZNF233 MRTFA SLCO4C1 AKR1E2 TSPYL5 SLITRK4 UBE2D1 IQSEC1 TMEM8B TEX2 DMXL1 TM2D3 DNAJB12 FRA10AC1 VPS53 PAK5 MACROD2 OPA1 SYT10 TTC9 ASAH2 SPTBN2 WDR7 CREBRF AKR7A3 USP27X CDIP1 KIF3A TNFSF9 ISCA1 BAIAP2 RIC3 TMEM132C TUBGCP2 BCR ERO1B SORCS1 RANBP2 FAAH SLC27A2 G3BP2 SATB1 CCDC85C RASAL2 NIPAL2 AARS1 CAMTA1 MAP7D2 RELCH C22orf39 GOLGA3 PRRT2 GCSH NOL4L IFIT5 RXFP3 SOBP RAB3C HUWE1 ARMH3 TERF2IP RICTOR RPS6KC1 MYH11 CABLES1 TAOK1 SFTPA2 C12orf43 PRKCA GLRA3 AMN1 DNAJC7 SPMIP5 RIMS2 FMN1 IDH3A OVOL2 YPEL2 RUNX1T1 GALNT17 DNAJC27 LRRC73 NWD2 VSTM2L NMNAT2 RANBP17 TCF25 SLC2A4 EZH1 FSHR FAN1 ZFR2 MAP1A ATXN7L3 CLCN6 HJV NPTN IDI1 DNAL4 USP46 EVL NEURL4 L3MBTL2 IGIP ZCCHC2 PABPC1L2B TLN2 SIMC1 CYLD SP7 TMED8 AP2B1 NPR3 NUTM2D ARFGEF2 SLC25A21 SULT1A1 TBPL1 CCDC149 RAB11FIP3 MORN4 BNIP3 YME1L1 ADGRL1 TSNARE1 LYNX1 CDH12 LRRC4 C2CD2L PLCH2 MCTP1 CASKIN1 WAC DAW1 ZNF280D FLRT1 ATP2B1 NTNG2 FNDC9 CAB39 SUFU CHRM2 RPS6KA2 DOC2B ZBTB4 LOXHD1 KCNQ3 PDS5B ATP6V1E1 MSANTD1 BMP3 CRTAC1 ALDH6A1 ASIC2 HTT PTPN20 CYP7B1 FAM13B KIAA1217 FBXO44 AQP11 GAS7 ZBTB7A LUZP1 SHANK2 MLLT11 PID1 MTUS2 SLC9A6 TUBA4A TACC2 ZC3H7B C14orf132 C10orf88 SLC23A2 DCAF12L2 KCNB1 PCLO GHITM CELSR2 PRICKLE1 TECPR2 KLF13 MINDY2 PCDHGA5 SFXN3 TAB3 JMJD1C NRXN3 NCR3LG1 AKTIP KLHL28 RUFY2 FZD9 PRKACB ZNF365 SUSD5 EP300 SMPD3 AHRR AKR1C2 PPIAL4C GRIN3A FBH1 SORBS2 ZNF33B MSX2 TRAPPC6B PHLPP2 ENTPD6 ZNF37A RAB3A RTP1 OR1F1 FOXP1 GPRIN2 ATMIN KIF3B RGPD4 MTMR8 MC4R PDE2A NHSL2 SYNGAP1 EDN3 RGS7BP GABRG1 AJM1 GPR137C APAF1 EDIL3 KCNK1 HMGCLL1 CDH7 RUSC2 RLIM MSH4 CLSTN1 MTRF1L PPP2R5C ATP6V1G2 POLR3H ANXA11 CBX7 RGL1 MTPAP DLK2 RNF41 RMND5A FAM171A2 SNX27 MICU1 KIF12 ANKRD26 NR1D2 PI4KA PLEKHM3 CHM PLD6 PTPN4 PTH2R COL10A1 LEMD3 LY6H PKP2 SNRPN MAGEH1 ARF3 DCAF11 SLC45A1 HDAC5 USP44 VPS33B PEBP1 TRHDE CACNB4 GMFB DYNC1I1 SLC30A9 SVOP NDUFB8 KCNA3 AQP7 ACTR1A BCL2L2 SLC2A11 NF2 ANKRD11 DLGAP1 MNT AFF2 SHISA6 GJB6 DCLRE1A HID1 POLL KBTBD7 FAM149B1 BRD10 ATG13 TUBB8 DGKQ ZNF208 BEND4 CBLN2 PTBP2 RRP12 ATP2C2 PRDM2 MYORG HLF ARHGAP20 CHRNA4 HTR6 ZER1 TCHH PDCD4 CAMTA2 ENTPD4 CNST MAPK3 GRIP1 ZMIZ1 GRHL1 CRHR2 NFE2L1 C1QL2 TMEM63C STOX2 RAB5B PCDHGA6 FASN STXBP5 RERE TAFA1 PWWP3B KLHDC1 DDHD1 NCDN GRIA2 SGSM2 GPR61 RAPGEF2 DYNLL2 NT5C2 ANKRD34A CCL3L3 SLC25A28 WDR47 ATE1 DNAH14 HINT3 CEND1 SERINC1 CABYR MEF2D WASHC2A ATXN1 CEP170B ANXA7 ME1 NPFFR1 NBL1 LDHD COL19A1 CA10 MINK1 ZNRF1 POU3F1 FSTL5 TPPP NMBR OTUD7A STOX1 FAM171A1 ATP2B3 OGA OXCT2 SPOCK1 MXI1 KCNH5 MBNL2 IKZF5 CCDC85A TSPYL4 ARHGAP21 LDHAL6A IL1RAPL1 PDE8B MTURN SLC25A4 MINDY3 MAPK1 TSPYL1 BSCL2 UBE4B PRRT3 AVPI1 VAT1L TAB1 CELF2 BMERB1 SOCS7 TTC33 SLC35F3 KIF21B CDH23 MEGF9 MGAT5 PRLHR MTOR MCF2L BTBD8 KCNK12 BORCS7 ACACB CERT1 FBXO34 RIMBP2 PCDH7 OR2L13 MRAP2 KLC1 SUDS3 SASH1 DIP2C EGR3 DOCK9 GPR155 SDHA GABBR1 TRNP1 ABCC12 SNCA CSMD1 FAM219B FLYWCH1 NPTXR WWP2 GABRA3 DOCK1 PGBD5 USF3 SLC25A41 DOP1A MAN1A2 RIPOR1 GRM7 PPP1R7 FGFR1OP2 USP32 UBE2O FXR2 IQSEC2 FRMPD1 UHMK1 WNK2 SLIT3 GALNTL6 VSTM2B CTIF RGPD3 NELL1 GDF6 ATP13A2 LDB2 SGSM1 PIP4P1 MBLAC2 RNF212 CACNA2D1 VPS35 MDGA2 CYGB BAG4 ASB1 NRG3 SYT15 STXBP6 MOAP1 PPP1R26 GDF11 GLT1D1 SLIT2 KCTD4 CNGB1 PLCB1 TRIM3 VAX1 HDGFL3 RAB3GAP1 ARHGAP32 FBXL16 PEX26 HS6ST3 FBXL15 FAM163A KCNA1 GCC2 BBIP1 SLC22A17 ARID4A NTN4 NBEA SGSM3 FRMPD4 OR2A1 FBXL19 GRIPAP1 NAP1L2 VAMP2 KCTD1 LRRC7 DGKI MACROH2A2 TAOK2 RAI1 TBL1XR1 WDTC1 MAFG TINCR ZMYND11 ATP9A TNKS2 NOS1 KBTBD6 ZBTB18 BMS1 SELENOM KRAS HMGCR PCSK2 CLTC ATP7B GNAI1 CSRNP3 ADCY1 PCNX1 TMPPE TUB RELN ASAP2 SEMA4G MMP17 MFN2 SLITRK5 ZFYVE9 AMY2A CACNB2 GTF2A1 ATXN7L3B MAST4 TTC7B ABO PRR14L TDRD5 ASPG TOM1L2 GNB1 SIRT1 KLHDC3 KLHL2 GRM5 JAKMIP1 KLHL3 IQCJ PRXL2A CACUL1 UBQLN2 ABHD8 CALCOCO1 TAFA2 PGAP4 PATE2 OTUD1 CYFIP2 UBR4 ATG2B ACTR3C ATP6V0A1 SMAD3 HMOX2 MLNR TCERG1L PLCL1 FOXD4L1 PKDREJ FGF12 ATP8A1 HIF1AN OSBP2 NR0B1 KLHL35 PCDHGA11 GLUD1 CYS1 WDR37 CLASP2 DENND5B MICAL3 EIF4G3 GNPTAB SYT11 KIF5C RPP30 MYCBP2 ACADSB TSHZ1 LIMCH1 ARPP19 SNX30 IRS4 SS18L1 SLC25A23 KAT6B PTPRK CBLN1 PAX2 SCAMP1 HTR1A SKIDA1 SHANK3 CACNA2D2 SMAD7 UBE2L3 FLG HBQ1 SCAPER CYP1A1 VPS36 FOXD4L6 BASP1 CACNA1C SPRYD3 SPTBN1 LRRC27 GLUD2 SLC12A6 PPIP5K1 RAI2 TPRG1L SYCE1 CDC50A CDKL5 JAKMIP3 ADRA2C ZBTB37 RUNDC1 RCAN2 LRRC8C CCDC186 GNG3 SEC61A2 ITPK1 KLHDC2 UROS ACBD5 PCDH20 PITPNM1 SGCD SSTR1 SC5D CNTN4 ETS2 CDYL2 KCND3 TRPM3 HRH2 TP53BP1 TBCC SPEF2 RAB11FIP4 BMPR2 AAK1 NEFM DSTYK HACD3 C1QTNF4 CHD3 DNM1L MAPRE2 HCN1 UPP2 CCSAP WBP2NL PDZD7 ADARB1 PI4K2A MPP7 NHLRC1 TBC1D9 CCDC92 DKK3 PCDH11Y DVL1 RALGPS1 LPIN1 SLC35G1 SHC3 CUX2 ZYG11B TMEM184B UBR3 GRK5 DNAAF9 POPDC3 MAP2K1 PABPC1L2A CTC1 RAB40C LRRTM2 TTBK2 ABCA10 ABRAXAS2 CNNM1 STARD13 ABI1 SPRN PLEKHA5 KCNA6 SMG1 BHLHE22 NUDT4 PCDHGA7 HSDL1 CCDC68 HMG20A CDH13 GUCA1A FAM174A ADGRB2 CPEB4 PNMA8A GNB5 ARNT2 MIPOL1 KLHL15 VIT SFMBT2 SPTB DLG4 FAM204A ATP2B2 PCDHA5 FBXW4 EEF1AKMT2 SACK1F KCNA2 PIK3CB TOGARAM1 PRKG2 KIFBP RBM17 ATAD1 DENND6B SPATA2 USP7 ADO SUCLA2 USP11 CLASP1 ASAH2B OAT SLC1A1 NPY1R GARNL3 GLYR1 ANKS1B MYOCD BTRC SLC16A7 HCRTR2 TRAM1L1 PPP1R3F SETD3 LARGE1 LRRTM4 ANKRD16 VPS26A RASGRF2 KCNH1 VSTM4 ANKRD34B ECHS1 DNM3 PCDHGB4 GPR149 KALRN PPP1R3E RTN3 RUNDC3B MORF4L1 TMEM130 ANKH ULK2 PPP2R2D PTPRM TMOD2 LARP1 WNK1 TOLLIP PPP1R9B EPHA6 KLLN MATR3 IDI2 THNSL1 ZNF727 NKIRAS1 DCTN1 MADD PER3 TSR2 NISCH FGF8 LONRF2 HENMT1 TIAL1 PTEN RNF150 TRIM8 KLF8 PLCL2 HTR2C MARK1 CMTM4 CPLANE2 UBL7 WSCD2 NOLC1 FRRS1L RNF11 SIK3 SYNGR1 ZFYVE28 NF1 CAMSAP1 CALM1 PITRM1 RTN4RL1 SAR1A PRNP CRY2 GPR27 ADCYAP1 MTMR7 SLC9B2 RPRD2 FOXO4 KLHL11 CSTF2T SYP GTPBP1 EXOC6 ARHGAP44 PPM1A PDZD2 MAPK8IP3 DMXL2 TMEM242 TCP10L HSPA12A PKP4 USP51 CHRM3 SLC6A13 NUAK1 TSPYL2 ATP5MK WBP2 ARHGEF9 NRIP2 FRMPD2 DNAJB2 CMIP DNAJC6 CYP2E1 DOK6 TARS3 ADAM23 GSTO2 SHISA9 FNDC5 IPCEF1 LMOD1 KCNA5 GPR85 SLF2 FHIP2A RAB6A CSKMT TULP4 ZBTB44 PWWP2B MYO9A SLC2A12 NAA30 CDIPT GNAZ KCNK9 TOX2 NFAT5 NR3C2 CCDC6 CDC37L1 NPEPPS MDN1 POLR2A FAM13C HERC1 PLEKHG5 NPY5R CLCN4 HOOK1 PCDHA12 CCNY TUSC3 MAP7D1 DNAJC5G CEP126 PLCB4 ALS2 CAMSAP2 SACK1H PPM1K GPRC5B TEK AREL1 SYN3 MTA3 OSBPL1A AP1M2 OTUD3 GDPD5 KIF5B CNNM2 LRRC20 SMARCA2 BEX4 PCDHA9 GUF1 AMIGO1 SLC45A4 MAPKBP1 APC NEFH CPEB3 DZIP3 ESRRG DAB1 LINGO1 EXOSC6 HHIPL1 SHOC2 HYCC2 ARRB1 YPEL3 CERK IGSF8 PAOX SNX25 PRKAA2 BLTP1 HECW1 AKT3 SOX1 MAP3K9 GALNT18 NCOA1 CNTNAP5 TMEM132B WDFY3 PTGES2 GPR176 OR14I1 LRPAP1 PINK1 ZNF248 ZNF135 ARHGEF12 KCTD2 SGIP1 RASGEF1A UBR1 CUEDC2 KLHL22 KCNV2 PREPL MRTFB HDAC4 FGF13 ANKRD13C HECTD2 OR3A2 SREBF2 GNAL BTNL9 IGF1R APBA1 EIF4ENIF1 SUPV3L1 ACVR1B CSMD3 ZFYVE27 CHRNB3 EHD3 PRKAR1A NAV3 ADPRHL1 NALCN AFF3 C22orf31 FAM149A TENT4B PRDM8 DENND10 ZBTB43 ZNF236 EXTL1 TBC1D24 MOSMO SAMD8 PNMA6A KIAA1671 RBP3 EIF3A MDGA1 FBXO31 ARFGEF3 ATXN3 TMEM245 UPF2 EXOC3 ASB13 SMAP2 SEMA6B NAP1L3 ATP10B ADD1 NBEAL1 KLHL34 TSC1 LMTK2 PTPRU ABCB1 SLC25A42 KIAA0513 ATP6V1H ACO2 SLC60A1 SCAMP5 C2CD5 ELFN2 SYNJ1 AHSA1 CLEC16A NOX5 MAPRE3 CDC42BPB NEMF SLC7A4 TSPAN7 BRWD1 SYNE1 EPB41L3 INPP5A NPHS1 EIF4A2 CUL2 NSG2 STX7 CLSTN2 NIPAL3 PPP2R2C POLR3A ITGA9 DDX24 C6orf136 RC3H1 WASHC2C PJA1 ECPAS TDRD9 ELOVL4 GRP ABCA3 JMY WDR31 KCNA4 CD99L2 SH3BGRL2 KCNJ9 LRSAM1 TRUB1 NELL2 GPR52 LPA KSR2 SCD CCSER2 PAFAH1B1 LRIT2 FRY CNTN3 HEATR5B ADARB2 RNF128 GBA2 B4GALT6 GABARAPL1 XYLT1 LRFN5 RUSC1 CDC40 RIPPLY2 OPRD1 AARD PLCXD3 HECTD1 MBTPS1 CAMK1D ZNF25 MIA3 SCN8A NOS1AP PDK2 TEF VPS13D BORCS6 MAOA BAIAP2L2 FLRT2 LETMD1 NEGR1 CHAD FAM124A KCNC3 GBF1 GFOD1 MSRB2 OTUB2 NGRN PGAM1 SRGAP3 CLIP4 SEMA6C NUTM2A NKRF GDI1 ECEL1 BTBD9 FN3K SMIM24 PHYHIPL TM9SF3 ZRANB1 TOM1 MKX SCARA5 ACTRT3 HRNR PTF1A VTI1B KY AGBL4 PPM1L FBXL2 USP12 KIF1B CASTOR2 GRAMD1B FAM168B STK32C GOT1 ZNF98 GALNT11 CCL28 SLC16A8 MN1 ARL3 BCL11B LRP11 ZNF483 PITPNM3 MRPS16 BLOC1S2 MARK2 UBALD1 FOCAD LCOR KMT2A TUBGCP4 AFTPH SLK CHIC1 TMCC2 TCF20 PDXP CAMK2G AJAP1 RABEP1 ZNF33A BRMS1L IGSF21 ISCU CIPC RHOBTB2 ARHGEF11 PEX5L ARHGEF17 PPP3CB ZC3H12B VDAC2 PC R3HDM2 ARIH1 TTLL12 GPR83 RFPL1 CDKL1 PTPRN2 EIF4E1B SHISA7 MAGEE1 KREMEN1 CACNG2 PCDH11X HMGCS1 DDHD2 MMS19 PKNOX2 CRIM1 TNRC6C PTGR3 RAB6C ANXA6 TMEM150C RASGEF1C RALGAPA1 TYRO3 TCF7L2 NALF1 ADAMTS16 ULK1 ABTB2 ZNF804B CTNNBIP1 CIT CNTNAP3 RNF157 FBXO33 PPP1R12B PPP1R16B ADHFE1 PPARGC1B SPTAN1 MESP2 EFR3B PCDHGB5 ZIM2 DNAJB14 ATF7IP2 CCDC177 DLEU7 HSFX2 STIM1 MVD MYH7B ATP8A2 CLDN16 KIAA0232 MARK4 ELAVL2 RANBP6 PRDM11 TRAK1 ERCC6 P2RX6 GFRA1 PNMA8B OTUD5 CSRNP2 GRM1 AKAP11 ILRUN ACOT4 PFKP MIGA1 TAPT1 GLP2R RAP2A NDST3 PTGER3 KCNIP2 RALB RTL10 HK1 PARG ZNF280B SPIN1 RAB18 RNF207 TRIM23 STXBP5L HEXIM1 INA KCNMA1 HERC2 PARM1 TCEAL3 GIT1 HNRNPUL2 USP34 SNURF MAGI3 RTN1 DAB2IP KPNA5 TMEM179 GRIN2B AP4S1 GRID2 KSR1 CRYGN DRD5 MSS51 CCSER1 RABGAP1L BEX3 BFSP1 NAP1L5 MAP3K13 INPP5F HERC3 BCAS3 ZDHHC21 CFAP20DC PLEKHA1 GRK3 FRAS1 ALDH2 RPS6KA5 PIP4K2B FBXO2 C2orf69 ARHGAP35 JADE2 ACACA PIP5K1B PRPF18 RPS6KA6 RAB25 TCEAL6 PNPLA3 VTI1A ESYT3 DEPDC5 LRP1B NETO1 BCL2L10 CCK HECTD4 LONP2 TTC3 SCAI SGMS1 ST8SIA3 ABR TMEM240 OPCML STXBP1 ACBD7 GPRASP2 ACTR10 HTR2A IL1RAPL2 RAB11FIP2 EPB41L4B CALN1 REPS2 TSPOAP1 PCDHGA2 TAF3 NET1 PABPC5 EXOC8 FEM1B PLA2G3 MLLT6 OR2H2 PAK3 EML5 SRD5A1 GRIP2 APBB1 MPHOSPH8 KIF1A LHPP FRMD4A ANKRD30BL PPARA PBLD DUSP26 ADCY9 PDPK1 DNAJA4 PRPH2 BLTP3B ATRNL1 MCF2L2 SECISBP2L CREB3L3 TET1 HERC4 ADH1B DYNC1H1 KCTD16 ATP2A2 ASH1L CDKL2 ARHGEF33 MECP2 GTPBP4 SERP2 UNC79 GFM2 HDAC11 LDB1 GLRB CBX6 PPP6R2 PDZD8 PLA2G6 KDM4C NR4A2 SLC2A13 DNAJC5 MCF2 MARF1 HNRNPH2 RABGAP1 GJD4 ZSWIM8 PRKCZ GDF10 KATNB1 MLLT10 PIKFYVE CEP68 TLCD4 PCDHGA3 USP54 PSD PANK4 USP31 ARHGAP26 CISD1 HS3ST4 NDST2 EDRF1 TMTC1 PANK1 NMT1 BTAF1 FBXL14 DCAF6 NEXMIF PTGFR RASL11B DSCAML1 GABRG3 FBXO21 NYAP1 MROH1 PPA1 KDM8 SNAP91 STARD4 ST6GALNAC6 FAM20B KCNAB1 STN1 MPRIP ALDH5A1 PITPNM2 ATP6V1A ANO5

Column: Table_5.XLSX-IDHwt-immune_genes_upregulated_in_TERTmut_cases
Caption: and 1,682 genes showed increased expression in TERT wild-type ones (adjusted p < 0.01, **Supplementary Table 5**)  Click here for additional data file
Genes (356): IFNAR2 MUC1 IL17RC OASL TGFBI IL13RA2 CD163 CD109 CCL2 GBP6 CXCR5 PTPN1 IRF2 IFITM2 IFNGR1 CD9 CISH SIGLEC1 TNFSF13B RAC1 CXCL13 UBA52 IL2RA CD70 RHCE NUP37 NUP54 CD1D TGFB3 CDK1 AMHR2 NUP155 IL16 LTB HLA-F HLA-C NCF1 IRAK4 LYN IL10RB NUP210 RELA TGFB1 ITGA4 RELT TFRC MELTF ACE ITGA6 CXCL9 TNFSF8 ICAM3 MYD88 EIF4A3 MT2A CD74 NUP42 IL17B HLA-DQA1 FCGR1A HLA-DMA IL1RAP CSF2RA INHBB CCR4 IL10RA MX1 IL20RB HMMR SIGLEC5 IKBKB KPNA2 AGRP HCK HLA-E GNG10 HFE TNFRSF11B TNFRSF9 STAT3 IL11RA LTA ANGPTL6 CSF2 MX2 LAMP3 OAS1 EIF4G2 ISG15 ACKR3 ROCK1 RAP1A ITGB1 SOCS3 KLRB1 HLA-DOB SLAMF1 CSF2RB IL12RB1 DOCK2 RAE1 C5AR1 ITGB3 LY9 PTPN6 IL2RB OAS2 KDR NUP62 CCL26 VDR OSMR PECAM1 GYPC GNB4 CXCL16 VAV1 POM121 CD53 SP100 CCL24 NUP43 IL2RG IFI35 IL12A TRIM25 HLA-DPA1 IL1R2 CD2 CD37 TNFRSF1B CXCR4 CD84 CXCR6 CCL27 DDR1 ANPEP CD40LG CCRL2 FGR ADAM8 IL10 GZMB HLA-DMB SLC3A2 OAS3 CD96 HLA-DQB2 IP6K2 CCL5 PROM1 SYK PROCR EIF4A1 B2M TNFRSF1A CD52 ISG20 TGFBR1 CD28 CCR10 ADAM17 IL22RA2 PML YES1 SPN CXCR3 WAS TNIP2 IRF1 KPNA4 IL22RA1 PPBP CCL7 AMH FCGR2A HLA-DOA UBA7 CD33 CD207 STAT1 EPOR CD63 CCL23 RAC2 CD14 CCR3 TNFRSF12A CD1A IRAK1 TNFSF10 CD151 FLT3LG CD79A GNG11 HERC5 BST1 GNGT2 TYK2 NOD2 RHOA CMKLR1 TGFB1I1 PXN CCL15 ITGAX IL2 CD93 PTPRC TNFRSF19 CXCL3 IFI6 GGT1 CD101 CD99 GNG12 CXCL10 TNFRSF6B TNFRSF14 ITGAL CLCF1 STAT2 XCR1 NFKB1 USP18 F3 CD44 ITK ITGAE IRF7 IL23A GNAI2 CD36 IL15 TGFB2 CCR2 CCL20 FLT4 STAT5A RIPK2 HLA-DQB1 IGFBP4 IL21R HLA-DRB5 CSF1 MSR1 CD48 CD34 GNG5 IRF3 GBP1 CCL13 CCR7 CD7 ENG XCL2 MCAM CD209 CD1C PTPN2 GNAI3 CCR1 CCL25 PDGFC ICAM1 AAAS IGFBP3 HLA-A IGFBP2 IL4I1 PDGFA HLA-B ANG CCR8 FCGR3A RARRES2 NFKBIB ITGA2 HLA-DRA VAV3 RIGI CD68 VCAM1 IL7 CD180 GBP5 NUP88 FAS CASP1 ANGPTL2 TSLP CSK NOD1 CD72 PSMB8 RAP1B ITGA1 IL15RA CCL8 CD4 NECTIN2 NUP188 EGFR GZMA ACVRL1 IL4 IFNB1 NUP85 HLA-DRB1 IL4R ITGA5 TNFSF14 CXCL11 IL24 IFNGR2 GBP2 DPP4 CUL1 NRAS GBP4 IRF5 EGF SOCS2 PIGF CD80 CCR5 MAP3K6 NUP35 HLA-DPB1 CD86 GNB2 SDC1 XAF1 TIMP1 NUP93 NUP205 ANGPT2 IL17C LIF UBE2E1 CSF3R SOCS1 CD58 RAF1 GDF5 PIK3R5 LCK IL18 CD164 CXCR2 TNFRSF4 TNFRSF10B NUP107 NEDD4 UBE2L6 BMP4

Column: Table_5.XLSX-IDHwt-immune_genes_upregulated_in_TERTwt_cases
Caption: and 1,682 genes showed increased expression in TERT wild-type ones (adjusted p < 0.01, **Supplementary Table 5**)  Click here for additional data file
Genes (91): KRAS CCR9 TEK PTK2B ACVR2A PELI3 PLCB1 TYRO3 GRK2 CD160 FGF7 GRK5 PRNP GNG3 IL36R TSPAN7 PRKCB FOXO3 MST1R L1CAM PRKCD SEMA4D EIF4A2 BTRC SHC3 IL1RAPL2 FLT3 BDNF YWHAB TNFSF9 ACVR2B IFNA13 AKT3 BMPR2 IFNA8 MAPK1 MAP2K1 CAMK2A TGFBR3 LEPR ACVR1B GRK3 IGF1 CCL28 GNAI1 TIAM2 FGF9 ADCY1 IRS1 IL12RB2 ARRB1 FGD6 ABCB1 TPO EIF4E3 TAB3 TAB1 PRLR TIAM1 GRB2 MAPK3 ARG2 ANGPTL7 MAP2K4 GNAZ PLCB4 IGF1R KPNA5 ADCY5 TAC1 TOLLIP GNB5 CCL3L3 PELI2 CD200 PRKACB SIRPA SEMA7A RANBP2 IL1RAPL1 PTPRJ KIT ARIH1 EIF4G3 ADCY9 PIK3CB IFNW1 PRKCZ BMP6 GNG13 YWHAZ

Column: Table_3.XLSX-Sheet1-Unnamed_1
Caption: et al., 2013. Eighteen types of immune cells with corresponding gene signatures were selected (**Supplementary Table 3**)  Click here for additional data file
Genes (33): CXCL5 MARCO MSR1 GM2A COLEC12 APOE ANOS1 BCAT1 SGMS1 CD163 COL8A2 ATG7 GPC4 SCG5 ME1 CHIT1 CTSK CLEC5A EMP1 SULT1C2 MS4A4A CD68 PCOLCE2 CCL7 PTGDS DNASE2B CYBB FDX1 FN1 CHI3L1 CD84 RAI14 SCARB2

Column: Table_3.XLSX-Sheet1-Unnamed_3
Caption: et al., 2013. Eighteen types of immune cells with corresponding gene signatures were selected (**Supplementary Table 3**)  Click here for additional data file
Genes (36): DNAJB1 TMEM259 CD8B SF1 KLF9 FLT3LG LIME1 ZFP36L2 PRF1 TSC22D3 HAUS3 ZNF22 VAMP2 ZEB1 GZMM CDKN2AIP TMC6 SLC16A7 PF4 ZNF609 CD8A PRR5 THUMPD1 APBA2 PPP1R2 SRSF7 ABT1 RBM3 GADD45A TLE5 ARHGAP8 CAMLG ZNF91 KAT6A LEPROTL1 TBCC

Column: Table_3.XLSX-Sheet1-Unnamed_4
Caption: et al., 2013. Eighteen types of immune cells with corresponding gene signatures were selected (**Supplementary Table 3**)  Click here for additional data file
Genes (34): INPP4B NEFL PCNX1 CEP68 PSPC1 KLF12 ATM SNRPN HNRNPH1 CASP8 IFT38 PCM1 SLC7A6 NFATC3 PHC3 TXK ATF7IP RPP38 DOCK9 FOXP1 AQP3 CREBZF CDC14A TIMM8A MAP3K1 CYLD ST3GAL1 POLR2J2 TRAF3IP3 STX16 KMT2A FYB1 USP9Y REPS1

Column: Table_3.XLSX-Sheet1-Unnamed_5
Caption: et al., 2013. Eighteen types of immune cells with corresponding gene signatures were selected (**Supplementary Table 3**)  Click here for additional data file
Genes (26): BST2 LRP8 CCL4 IL12RB2 CTLA4 EGFL6 HBEGF CD70 IFNG DUSP5 ZBTB32 DGKI APOD DOK5 BTG3 DPP4 SYNGR3 SGCB ATP9A LTA CD38 APBB2 IL22 LRRN3 GGT1 CSF2

Column: Table_3.XLSX-Sheet1-Unnamed_6
Caption: et al., 2013. Eighteen types of immune cells with corresponding gene signatures were selected (**Supplementary Table 3**)  Click here for additional data file
Genes (32): PVALB TOX ZNF764 PDCD1 H4C12 STK39 CXCL13 CXCR5 PASK HEY1 MRTFB THADA MYO6 MAGEH1 CHGB PTPN13 SH3TC1 SLC7A10 ST8SIA1 B3GAT1 SMAD1 SIRPG ELAPOR1 POMT1 MYO7A TSHR KCNK5 ICA1 MAF CDK5R1 CHI3L2 LDLRAD4

Column: Table_3.XLSX-Sheet1-Unnamed_7
Caption: et al., 2013. Eighteen types of immune cells with corresponding gene signatures were selected (**Supplementary Table 3**)  Click here for additional data file
Genes (30): ACACB PTGDR2 IL5RA H1-2 RNASE2 CCR3 RCOR3 SYNJ1 HRH4 THBS1 MYO15B TIPARP KCNH2 THBS4 TRMO CYSLTR2 HES1 GALC SIAH1 TGIF1 CAT CLC RRP12 ABHD2 SMPD3 EPN2 ADGRE1 KBTBD11 CD101 TKTL1

Column: Table_3.XLSX-Sheet1-Unnamed_8
Caption: et al., 2013. Eighteen types of immune cells with corresponding gene signatures were selected (**Supplementary Table 3**)  Click here for additional data file
Genes (28): ATL2 ZNF528 PPP4R3A TINAGL1 TBXA2R ALDH1B1 PSMD4 SLC30A5 ADARB1 MCM3AP PDLIM4 NCR1 SPN IGFBP5 TCTN2 FGF18 FZR1 ZNF747 PRX FUT5 BCL2 LDB3 XCL1 CDC5L MRC2 ZNF205 XCL2 MAPRE3

Column: Table_3.XLSX-Sheet1-Unnamed_13
Caption: et al., 2013. Eighteen types of immune cells with corresponding gene signatures were selected (**Supplementary Table 3**)  Click here for additional data file
Genes (13): AKT3 TRA EWSR1 GDPD5 FLI1 CCR2 MEFV TBC1D5 DDX17 LTK TBCD EZR NFATC4
